Paper: PMC11447172
Source: Rummagene, which extracts columns of genes from supplementary tables. Genes are given as human symbols even where the study used another organism, and not in the table's order.

Column: 262_2024_Article_3768.nxml-Table_1-Symbol
Genes (65): AASS, ADK, ALG9, ALOX5AP, ANKEF1, APBB1IP, C12orf60, C1orf21, CHRDL1, CLU, CSF3, CYB5A, DSC2, DTNA, EDIL3, ELAPOR2, ELL2, FKTN, GABBR2, GLMP, GLUL, GPR180, GRAMD1B, GREM1, GRK5, GSTM3, GYPC, HLA-G, HNMT, INHBA, KCNMA1, KYNU, LAYN, LRIG1, MOK, MTSS1, MYOF, NCAM1, NRP1, NSUN3, NTM, PDLIM1, PLPP4, RIMS2, S100A4, SDC2, SERPINB2, SERPINB8, SLCO1B3, SMOC1, SORBS2, SP140, SPTLC3, TGFB2, TGFBR3L, TLR6, TPK1, TRPC4, TTLL7, VCAN, WDFY2, ZNF141, ZNF334, ZNF43, ZNF790

Column: 262_2024_Article_3768.nxml-Table_1-Symbol_1
Genes (65): ADGRG6, ALX1, ANKRD1, ATP8B1, BHMT2, CADM1, CCBE1, CCDC186, CCDC198, CDH6, CPM, DCLK1, EDNRA, EEF1A2, ENDOD1, FRG2, FRG2B, FUT8, GJA1, GPRC5C, HADH, HCFC1R1, HOXC10, IL36G, ISYNA1, ITGA2, KCNIP1, L3MBTL3, LIPA, LOX, LOXL1, LSAMP, MAK16, MATN2, MGST2, MYLK, MYO1D, NALCN, OTUD1, PANK2, PLAA, PPP4R4, PRKCA, PTCD2, PTPRE, RAPGEF5, RASSF8, SH2D4A, SNAPC1, SNRPN, SPARC, SPINK13, TGFBI, THEM4, TMEM234, TNFAIP6, TSPAN1, TSPAN18, TSPAN2, TSTD1, UBXN8, VDAC3, WLS, ZNF189, ZNF302

Column: 262_2024_Article_3768.nxml-Table_2-Symbol
Genes (14): CLU, CSF3, DSC2, GLMP, GLUL, GSTM3, MGST2, NSUN3, PTCD2, TSTD1, TTLL7, VDAC3, ZNF302, ZNF790
